Paper: PMC8044974
Source: Rummagene, which extracts columns of genes from supplementary tables. Genes are given as human symbols even where the study used another organism, and not in the table's order.

Column: fcimb-11-649480.nxml--Mammalian_Gene_Symbol
Caption: et al., 2016a; Samoil et al., 2018; Meningher et al., 2020 are presented in **Table 2**  Proteomic analyses of schistosome-derived EVsPDCD61PGAPDHHSPA8ACTBANXA2YWHAZ(14-3-3)PKMENO1HSP90AA1tetraspaninEEF1A1PGK1CLTCALDOAEEF2
Genes (13): PKM, PGK1, ANXA2, YWHAZ, ENO1, EEF1A1, CLTC, EEF2, HSPA8, GAPDH, ACTB, HSP90AA1, ALDOA
